Source: Rummagene, which extracts columns of genes from supplementary tables. Genes are given as human symbols even where the study used another organism, and not in the table's order.

Genes (7): CTBP1, HBB, MAP4, ATP5PD, S100B, HBA1, PVALB
Column: 10.1074_M116.065755_mcp.M116.065755-6.xlsx-Common_CC_vs_MO-Entity
Caption: Supplemental Data

Genes (12): SCG2, MED14, JPT1, GFAP, CHGB, SYN2, SIRPA, ACTG1, GAP43, ACTB, APEX1, CBLN1
Column: 10.1074_M116.065755_mcp.M116.065755-6.xlsx-Common_CC_vs_HP-Entity
Caption: Supplemental Data

Genes (15): SYN2, CADM2, CHGB, MICALL1, HEG1, SIRPA, APEX1, GAP43, ACTB, SCG2, HMGN3, CBLN1, GFAP, ARPP19, CAMSAP2
Column: 10.1074_M116.065755_mcp.M116.065755-5.xlsx-Hippocampus-Entity
Caption: Supplemental Data

Paper: PMC5795397
